Paper: PMC12808368
Source: Rummagene, which extracts columns of genes from supplementary tables. Genes are given as human symbols even where the study used another organism, and not in the table's order.

Column: Data_Sheet_1.docx-1-Number
Genes (14): C3 NUCLEOLIN SUPT20H C2 C5 C4A PLAC8 C9 POLR3H TBL1XR1 C12orf57 C7 C6 BBS9
